Paper: PMC9649517
Source: Rummagene, which extracts columns of genes from supplementary tables. Genes are given as human symbols even where the study used another organism, and not in the table's order.

Column: Table7.XLSX-62254-xiangguan-Unnamed_0
Caption: Click here for additional data file
Genes (2130): ELN, HFE, DORIP1, SEC63, CLIC5, OSBPL3, ZFYVE28, CYBRD1, ZNF154, ARMCX1, SBNO2, AKAP6, ENOX1, EIF1B, PDE8B, EPHA3, MAB21L2, RAPH1, PARP12, BCHE, PIGP, JHY, KCNA1, XIRP1, AOC3, L1TD1, USP20, ZFP14, DNER, NPR2, ITGB1BP2, NME3, LTBP3, HS3ST1, ATRNL1, SEMG2, PNCK, TCEA2, TRABD2B, LIX1L, FXYD6, NRG3, ISL1, CC2D2A, LZTS2, TOR3A, FAM110B, ZNF782, BARX1, ABI1, MTR, PRPH, FXYD1, NOG, SLC45A1, RAB23, ZNF501, THYN1, GSTM5, GALNT16, MEIS1, FANCA, SBSPON, AGO3, CASP12, RNF11, TMEM44, CCDC136, CD276, SATB1, ARHGEF9, NAV3, LY6H, TVP23B, SLC25A23, ATP6V1G2, SLIT3, TUBB4B, MPDZ, NXPH3, KCTD10, PKD2, KRT33A, MAP7, BMP8B, ACTC1, ZNF608, UNC93B1, NTN1, FLNB, ARL14EP, PRICKLE2, CLDN7, TLE2, SRPRB, MMP1, PAK3, CCDC9B, MREG, CRYAB, TRPC1, MKLN1, TAFA5, SAR1A, CMTM1, SERPINB8, TNC, AP1G1, CIMAP3, RERG, ANKRD65, HYOU1, STAU2, EXT1, DNAJC18, NEFM, PTPDC1, HAS3, STUM, MYOM2, NACAD, MDH1B, SOX8, MPDU1, RTL6, CARTPT, BAK1, AS3MT, TIAL1, TSPAN18, FAM229B, TRIM6, IGIP, TRMT10B, SFRP2, KLK12, AP1B1, TOR1B, SCN9A, OGFOD3, MYD88, PNMA8A, SMARCD1, CCN5, NFATC4, LMO3, AMER2, RPN1, FAM43B, PPIB, LAMA2, ZCCHC24, CRYZL1, ING4, MAN1C1, MID2, OPN3, PPM1L, LRRC49, SEC61A1, RABGGTA, KCNQ5, SEMA4B, RNF180, GMIP, PELI3, GSTM3, SLC31A1, IRAG1, ITIH5, HOXA2, TAGLN, EHD4, FAT3, BAG2, LDOC1, SSR2, RAB33B, ELOVL7, MYL9, PWWP3B, ACTN2, GUSB, TIGD2, ATP2A2, MARVELD1, CNN1, FLRT1, GNAO1, LYNX1, RGS9, THAP2, ADCYAP1R1, EDAR, GPR27, POU6F1, HECTD2, CDKN1C, PLCL1, TRPC4, CD99L2, UBALD2, DENND1A, MED29, SERPINB3, PLEKHB2, PGLYRP2, ZNF512B, ESD, TMEM62, CDIP1, AKT3, PUS10, YPEL1, HMGXB3, DYNC1I2, NCEH1, MXI1, KCNK13, CADM3, GRIN2A, KIF1C, SKIDA1, RERGL, YKT6, PKP3, INCENP, MOAP1, GPR157, MOCS2, BEND5, CPE, PSENEN, CASQ1, TLN1, CHRM2, ILK, CCDC107, COLEC11, FUCA2, NLRP12, CAPN6, ZFPM2, ZNF580, IGF1, SURF4, TBC1D20, SUGCT, RNF181, C5, FUNDC2, SNAP25, HDAC9, EIF4ENIF1, CCDC134, DCLRE1C, LGI4, ZNF606, ZNF229, PRSS23, TSHZ1, SLC7A3, MICU3, TRIM16, MCHR2, LAMC2, ITPR3, GLI2, ANKRD45, CRTAP, AP5M1, DRD4, TCTN1, STAT2, ADGRD1, RRAD, MPPED2, RNPC3, ZBED5, CCDC112, XG, ATP1B2, TMBIM6, ZNF470, MSRB2, ZNF658, HYCC2, DNAJB11, DIXDC1, TEDC1, LDAF1, PDZRN3, SRSF7, ZNF512, FILIP1, PLSCR2, PPP2R3C, CPD, REEP4, TEAD3, COL8A2, PHRF1, NIPA2, DPP8, PLA2G2C, IGSF11, ABCB5, PLAC9, KRABD1, BMPR1A, WNT2B, POPDC2, SLC2A11, FOXF1, PRMT2IP, XPC, MYOZ2, DPY19L1, CNBP, KIAA0408, ZNF550, PAIP2B, CEMIP2, VXN, ZNF442, DNASE1L1, PKIA, ZNF84, CYP27B1, ATP6V0B, DPP6, CCL20, GAS6, RPS6KA5, CCND1, KLK10, PTGES3L, PRKAA1, SCUBE2, MYOC, DTNA, ZNF516, PLXNA4, TXNRD1, ANKRD29, PRKD1, DAW1, PPM1A, TMEM47, NOS3, SCN3B, FOXP2, RIIAD1, LRP2BP, CA11, MYH11, LANCL3, KERA, UFSP2, ZNF346, APOLD1, MAP10, KCNH2, ABCC9, HFM1, NEGR1, PLD5, HOXC5, ZNF665, MAPKAPK3, DMD, HOOK1, ZNF548, TMEM132B, GRIP1, SLC35F2, SPARCL1, SYAP1, RYR2, MMP10, PLEK2, PYGO1, ELP2, EPCAM, DTYMK, COPB2, MAPK13, HACD1, ATP11B, SLC8B1, C8A, ZNF829, GARNL3, KCNA5, HOXC4, CDA, ADAM23, GSDMC, SLC14A1, SYNGR2, GFRA2, GEM, PPP1R14A, STAC, HDAC4, DCLK2, ANKS1B, TDRD6, SORCS3, CCDC127, HDGF, CDCP1, SPOP, SLC25A43, CHRDL2, SPATS1, TMEM127, TENT5B, RPS23, PRIMA1, IL13RA2, LAMA1, MAP6, EBP, GSTA4, CCDC181, DNAJC24, SLC26A4, THAP8, ARPC5L, SIX3, TVP23A, FOLR3, ZNF461, INSYN2A, PLCXD3, ITGB4, ZNF345, CTSF, KIAA0825, AKTIP, SRA1, TSPYL1, PCDH19, AREG, CPT1A, MYLK, FGFR1, ARL5B, ZNF662, HIGD1B, CFL2, RHBDF1, CERK, CAP2, SYNC, RPS9, DNAJC27, NOL6, GABBR1, MGARP, KIAA1755, THRB, GJA3, MXD1, SLC23A2, ESYT2, RPL9, EREG, KLHL41, NRXN3, DDX54, SLC39A1, ALG3, FBXO30, CCL19, ZNF540, RALGAPA1, SOD3, WIPF3, SRSF11, ZNF287, DACT3, TNFSF15, NDUFA9, EML1, SETBP1, WDR35, CCDC83, DAAM2, ZNF649, HS6ST2, DMP1, IMMP2L, MYL12A, SH3BGR, INPP5A, CBY1, CIRBP, MDFI, MSRB3, ACAP2, LIFR, EPM2AIP1, NBEA, SCO2, GFOD1, SLC39A9, ZNF268, KCNAB1, TDRP, MYO1E, STON1, ZNF419, STMN4, CHAC2, MANEAL, MAGEE1, THTPA, SPINT2, CLCN5, CRELD2, CYS1, TPR, KANK4, KLHL10, YARS1, SCG2, RIMBP2, ZNF148, PSD, ST6GALNAC4, BRI3BP, BMP3, CRYGB, RABGAP1, NKAIN3, CLN6, TNN, ITGBL1, CAMTA1, CELF4, SLC9A1, C3orf18, PSMC4, CHRNA3, ALDH8A1, ZCRB1, CSNK1E, CDC42EP3, GAP43, ADAM33, NPTXR, IFTAP, MAP3K20, EIF4EBP2, XKR4, PALLD, MOV10, TGFA, MYRIP, VEZF1, ZNF596, C8orf88, PABPC4L, SDF2L1, RASSF3, ZNF260, SYCE2, WSCD2, MED13L, DYNC1I1, TMEM245, ERO1A, ODAD3, AGBL3, RP2, C1QTNF7, SLC6A6, FBXL2, MAPKBP1, MAPT, OTUD7A, SLITRK3, PPA1, CACNA2D1, ACER3, EIF4E3, TBC1D2, GRP, CHUK, IRS2, HDGFL3, HIF3A, TM9SF2, IL11RA, TSPAN17, ECRG4, WNK3, MGST1, PDZRN4, CEP68, LRRN4CL, NLRP14, SYNPO2, ZNF135, SH3D19, IL22, POPDC1, DDIT4L, TNFAIP1, ZSCAN18, DIP2C, LTN1, ATXN3, SLC4A3, PABPC5, BCL2L2, RBM4, S100A11, MGAT4C, PRTFDC1, NOCT, TCEAL2, ANGPT1, RBPMS, SOCS1, SHISA4, TOP2B, TNS4, ZNF546, SYNJ1, BPTF, IL17D, ADAR, NSMCE4A, BMPR1B, NAAA, HSPB8, RSPO1, TUBB2B, NSG2, ALPK3, CNTN4, TRIM29, PRDM2, GPR146, CDO1, AP4S1, ZNF382, ZBTB16, ZHX1, ABCA3, P2RY12, TIGD7, BORCS7, ARPC3, YBEY, C3orf70, EFHD1, EPC2, TUBE1, KCNMB2, FSTL5, LRRC7, ARHGEF26, NIPSNAP3B, GREM2, CFL1, MLXIP, SEMA3C, DNAJC1, PGM5, MRPL17, PDLIM7, KLF8, CZIB, BTC, ZNF583, ATOH1, KRT8, PDE3A, CMTM5, HMCN1, SHISA6, MAN2A2, BHMT2, LMOD1, FAM149A, SMIM11, HS3ST6, IKBKE, ZDHHC12, CDH19, BBS2, CARD19, MAGT1, CHRM3, COMMD9, TMEM61, JPT1, JPH2, BEX1, XIRP2, PLPPR4, MTFR1L, SAMD11, LARP6, SMCO3, NAA30, ATOH8, TMEM150A, MMP12, SLC35B1, CCDC88C, HOXB3, VASP, NR2F1, DMBT1, IER2, HK2, SELENOM, DEXI, PPP1R12B, MYLIP, CAPG, PPP1CB, GALNT2, ZCCHC12, NIM1K, CYP2U1, TPCN1, LANCL2, PTPN9, GPM6A, PDE7B, ATG13, AGTR1, WLS, ABCA12, CCDC191, SERTAD4, TCEAL3, ATP13A2, INPP4B, CASP5, DCUN1D5, PF4, INA, PDE1A, KLHL26, GJB3, EPHA2, HOXA7, NACC2, SLC10A7, CTSA, CASP3, RPS15A, RER1, ADCY5, KCNT2, TMEM217, MYO9A, TPM3, MAPK10, ZNF329, SLC27A2, ALDH1A3, ARHGAP20, ANK2, ARHGDIA, HTR2A, PARVA, METTL22, CLGN, RPS25, PDXK, MECP2, ASB5, FRZB, PMM1, RSPO2, ROGDI, LPP, SH3BP2, ZNF529, THUMPD1, SRP54, ZNF385D, VSTM2L, TUBG2, ATL1, ZNF226, RTL5, HAND2, FRRS1L, WNT5B, VAPA, NSMCE1, MARVELD3, PODN, USP44, RELN, CTNNA3, SFRP1, ADAMTS8, USP51, NRAS, OAZ3, CNTN6, ASCC3, APBB1, LHFPL6, FNDC3B, SALL2, HOXB8, IKZF4, DDX5, PSKH1, ZDHHC20, PHYHIPL, FBLN1, BEX4, CALM1, KCNK3, CISH, SELENOW, MTUS2, CBX7, ZBTB37, ASTN1, PRKAB2, TUB, FNDC5, SLC22A17, SSBP2, PPP2CA, FOXF2, ITGA9, RIMS3, TYRP1, ADIPOQ, LOC728392, ZFP37, ZNF710, UNC13C, TNKS, FAM168A, SP6, MAPKAPK2, MGP, CXorf38, CFAP119, EFEMP1, EEF2, SORBS1, ZNF615, ZMYND15, PACSIN2, PADI2, TEKT3, ABI3BP, SLC24A3, VLDLR, PDZD4, SFRP4, EIF5A, FZD7, SLC4A11, PRICKLE1, TRAPPC2, PBX3, TAC3, VMA21, ZNF404, KLHL13, ZNF571, TUBA4A, RSPH6A, AMN1, BCL10, VIP, NSRP1, TMEM138, ZNF420, LIMK2, H1-3, LDB3, STARD9, LIMS2, ZNF385B, SLX9, TMEM208, MARK1, VRK3, SEC61G, NIPBL, H2AC14, PPEF2, METTL21C, SUSD4, GDF10, GPR22, SPATA4, LGI1, POFUT3, PPP1R3C, KIN, DNAH17, MYO7A, FGF1, GAB1, CD55, GPR88, DNAAF9, MYO16, EIF3F, TCF7L1, SYPL2, TCEAL7, PDCD4, LRRC32, KLF15, DES, DMRTA1, DDHD2, SHISA5, CD177, PCF11, RAB8A, KCNQ4, SGCA, ACAT1, LAMP1, MRGPRF, CEP44, GKAP1, THBS3, CLASP2, PDGFRL, PLD1, ORMDL2, PCDH9, ZRANB2, ANGPTL7, ZNF471, OXSR1, GLI1, FGF14, XPA, ZC3H13, ANGPTL1, MAMDC2, FZD4, SHPK, CCDC50, BCL2L1, REM2, MED28, CLIC1, STOX2, SLC16A14, ADGRB3, KCNMB1, FAM107A, PLPP7, SFN, FEZ1, NRXN2, PLA2G5, SLC25A4, TMEM33, LRRC10B, SYT1, TBC1D7, RNF4, CCDC85A, SSR3, DMAC1, MOCOS, SLITRK5, PINK1, PHC1, KIF7, SHC4, UST, PCNX4, LYN, IER3, ZNF248, ASTN2, CRLF1, LGI2, DIP2A, KLHDC2, FOSL1, CMC4, GJC1, RFT1, RYR3, NFKBIE, ST6GALNAC6, PRRT2, ATP2C1, AK5, NIPA1, TSPOAP1, CLU, OBSL1, FZD3, FIS1, TMEM242, GMFB, ANAPC4, PDE4DIP, DZIP1, FBXL5, NRK, SCRG1, C11orf68, TEX29, TSPYL4, RASGEF1B, SLC12A7, CMYA5, CTTNBP2, SHC2, ZNF415, SLC25A22, WDR17, KIAA0753, SMPX, PCM1, METTL14, MME, NMNAT2, RTCA, ASB1, KRT15, KHDRBS3, TMEM130, ZFP28, PYCARD, GPR162, ATP6V0C, SPON1, MFNG, TMX4, VCL, SLC6A12, ZFP30, ASB2, TMEM178A, HSPB7, WBP2NL, SMIM10, HOXA5, SPX, SACK1D, GPC4, DPP3, MYDGF, GPRC5A, ZCWPW2, DZIP3, CXCL3, PCP4L1, ST6GALNAC5, PPM1J, ZDHHC5, CCNK, BRWD1, GOLGA3, GRK4, SSPN, LARS1, PPP4C, GYG1, ZNF677, GPC3, C1QTNF2, ROR1, PPP2R3A, HMGA1, PDLIM3, SEMA3G, MYL12B, CUTC, NUDT3, FERMT2, CAND2, RAB10, CLCN6, WFDC13, MYOM1, TMEM64, HDAC1, RASAL2, CELF6, FBLN2, CCDC8, RILPL1, RWDD1, ARPC1B, PRUNE2, CD82, KL, GABRD, ADPGK, ZFP2, LRRC17, PPCDC, VWC2, YWHAZ, RAB39A, DDX19B, COL4A6, CRISPLD1, CCNI, ZBTB4, DMRTA2, SERPINB5, HLF, NFIX, FLNC, ZDHHC15, ZNF334, GPLD1, NPTX1, DNAJC6, LMO1, GASK1A, RAB3C, CKB, ANKS1A, ZNF34, MUC7, PPP4R1, LRRN3, REL, ARF6, FABP4, TXLNB, NXPE1, ISM1, GGA3, COPZ2, ATP6V0E2, APAF1, FAM13B, MEF2D, ACP3, LSAMP, ENAH, HS6ST3, SCARA3, FGF10, TALDO1, PLEKHM1, SDR39U1, ZNF106, RAB11FIP2, POLR2L, FAXDC2, DYNLT3, SLC7A11, SMYD4, CCDC146, RSPH4A, CAPNS1, INF2, TENM2, SESN3, ITSN1, COX11, PPP6R1, MYOCD, NAALAD2, FHL1, TET1, ETS2, CWC27, DMPK, MTCL1, PRKCB, GLRB, ROM1, EAF1, LRRC2, PIRT, KLHDC1, KCNMA1, STX4, ZNF594, TOX, NIPAL3, MICOS10, RUFY3, CNTNAP1, PRKAA2, LSMEM2, TSPAN2, HOXA4, GREB1, THBS4, KRT222, HSPB2, TXNL1, GAMT, PRRG4, TLCD3A, RPS4X, NDRG4, ZNF791, BBS10, ERP29, PTCHD1, TTC28, ZNF667, AP2B1, SOX10, LRGUK, CLK4, DCX, SERPINB1, INSYN1, CSK, ULK2, SLC61A1, MACROH2A2, GNAL, FOSL2, ZNF43, MAP1S, SRPX, ZNF441, LRRC4C, SAP18, SNX21, ACOX2, PDE9A, PPARD, B3GALT2, OSR1, RGN, TMTC1, ZSCAN26, PHYHIP, ZDHHC24, GADD45G, ATP6AP1, VEPH1, LMAN2, RSBN1, TSPAN7, CSRP1, TMED10, IL31RA, MEOX2, DNAJC3, DPP10, HUS1B, PEX12, MED15, MTF1, PDIA6, ZNF704, TDP1, ITPRIPL1, CFB, ABCA6, NRTN, REEP1, ZNF585A, PYGM, TNFRSF21, SORCS2, PRKD2, EIF2AK2, COL21A1, HAL, ZNF19, TWF2, CRTAC1, CASQ2, FAU, CACNA1C, SYNRG, PURG, NRG2, TMED9, KCND3, PRELP, RBFOX3, PPP1R1A, RC3H1, SELENOS, PPIA, S100A7, USP9X, PACSIN1, MCF2, ZXDA, PTGER3, MBIP, ZNF691, SMAD9, NOXO1, ENPP5, RASSF8, INPP5F, SLC66A1, MTERF2, ETFRF1, CCDC121, ATP1A2, TOM1, NCS1, CILP, FABP3, DNAJB5, PRSS35, ISLR, RAB35, ECPAS, C7, ABRACL, KCNB1, NUDT10, JAM3, SEMA3E, DRP2, INMT, MORN4, FBXO17, TENM1, SPHKAP, COL14A1, TRIM44, CFAP36, CEP43, SEL1L2, OGN, ANKRD6, GPI, PRKG1, CPED1, USE1, PI4KA, RCAN2, STARD13, NMT2, F13A1, KLF9, SYNM, ZKSCAN8, DDOST, ZNF844, TMOD1, HOXB6, TPM1, ID4, ANKRD35, ARHGAP6, CDIPT, ITGA2, ISCU, PLIN3, CLIP3, DSTN, RPS28, ZCCHC10, SUSD5, CAVIN2, FRY, MLX, FBLN5, ARHGAP27, GNB2, CRBN, NUDT11, BBX, NKIRAS1, RSL1D1, ZNF626, BMPER, GCLM, NCALD, DET1, LIN7B, PPP3CB, PIM3, IL17RD, KIR3DL1, SHISA3, SMARCD3, LPAR4, PKNOX2, ZNF578, OSBPL6, QTGAL, CIPC, ACTA1, NSDHL, BAX, NEFL, ITGA1, FAT1, SLC30A1, CLDN14, COLGALT2, RELT, TNFRSF10A, LYPLAL1, CACHD1, UBE2D4, GRIA1, ZNF134, FILIP1L, MOB2, ZYG11B, RAMP1, BBS9, RHOC, MTURN, PITPNM3, NPY1R, ITIH3, FAM199X, CRYBG3, REV1, ARK2C, OMD, INAFM1, ATP2B4, SNAP91, HSPA5, RAB20, NUDT7, ROPN1L, LIX1, PFN2, ATF4, TTLL7, ANKDD1A, TNS2, ZNF625, SH3BGRL3, KLHDC8B, MAP1B, TOP1, CDC42EP2, PFKP, CHD2, PPP1R2, SMYD1, CEP162, MYL6, SGCD, ZNF10, FAF1, NDFIP1, APLP2, MROH8, ROR2, PTBP3, PLP1, DPYSL3, MSL3, SVBP, ANXA2, JMJD4, SMG9, ABCA9, TTC23, MTFP1, PMP2, IRAK1, ITGA7, PLCD4, ARHGAP10, SERPINB4, ARG1, CYP39A1, C2, TCEAL4, SERPINA1, MPHOSPH8, ZNF627, CRY2, ESCO2, DDR2, DLG2, MLF1, IFNGR2, AFF1, RTL8A, AMIGO1, GCNA, ZNF566, GALNT11, PPM1E, IL17A, CSRNP3, CROCC, PJVK, FAT4, CDV3, ZNF423, FLNA, OLFM3, IL23R, CYP2E1, LRFN5, FIGN, POMP, ZBTB47, RGMA, TM4SF1, ARPC4, GRIA2, AP4B1, SEC13, MSTN, WNT9A, CXCL2, SLC52A2, ADRB3, MED25, TTLL11, SLC25A27, OR3A1, ABR, RTN1, C2CD4A, CYP19A1, FTO, ADD1, CLSPN, PLN, LMOD3, E2F8, RAB6B, SLC5A7, C1orf52, TMEM132C, SYNE1, DMGDH, CCDC110, IGFN1, AR, FAXC, MRTFB, ZNF14, TGFB3, KPNA4, FAM8A1, CNR1, CXCL1, IL37, B9D2, BNC2, SLC27A6, CYBA, LSM8, NECTIN2, NIPAL4, FBXL7, DAAM1, ZNF215, STAC3, SEC62, IFT80, ARMCX2, FADD, JAM2, BDNF, ALG6, CLCC1, C1QTNF4, TMEM170B, NBPF1, BAZ1A, SLC2A12, NLRP5, MGAT4A, TCEAL1, MXRA7, LOXL1, SESN2, CLDN4, PIP4P2, MEIS2, DGKG, FAM117A, SLIT2, PCDHB4, CEACAM1, CCDC80, PHF2, PINLYP, CPEB1, BMERB1, FOXD3, PTN, TRPV4, C2orf68, GPRASP3, CTNNAL1, SENP6, ARID3B, OSBPL1A, FAM228A, DUSP22, PIP, CUEDC1, RBP1, LRRC8D, WDR19, CAMP, ALG2, PDE10A, STYXL1, AMPH, TMEFF2, RBPMS2, SVIL, MPP7, PPP2R5E, TP53BP1, ATXN2, FOXRED2, TMC6, TLNRD1, MID1, ARMC9, FREM1, KRT18, PRTG, DTX1, ST13, ARB2A, SCAPER, N4BP2L2, EIPR1, CXCL5, RPRM, ZFYVE21, PALM, DDN, ASPH, DACT1, TBC1D5, ACTG2, SHKBP1, RASL11B, ZNF208, SFT2D2, KCNG4, RABIF, NFIB, UBE2QL1, ECM2, RNF115, NR2F2, JOSD1, MAP2, SLMAP, KRABD3, SHISAL1, ZFHX4, TSLP, TICAM1, KRABD4, GYPC, ANO5, PCDHB15, RUNX1T1, CSNK1D, KIAA1191, COMMD6, CCDC89, SLCO4A1, HSD3B7, LRP1B, HEYL, SERTM1, RBMS3, ATG2A, DERL1, TMEM88, C14orf132, RIMS1, R3HDM4, SLC25A36, ZNF569, CEP126, BAALC, MBD1, TECPR2, PRELID1, ZNF880, OLFML1, MN1, PFDN5, SLC38A12, STMN2, PLIN4, SDSL, PHEX, FAM120A, SESN1, ZNF610, RMDN1, RCOR3, GHR, IFT46, SPACA6, LAMP5, SSC5D, ZNF112, PENK, LRCH2, CPLANE1, SIX2, TBX15, SLC12A8, MXRA8, SORCS1, FAM228B, FAM219B, SNRNP35, C11orf58, ASXL3, NFIA, CAMLG, DCN, MORN5, KATNAL1, BEX2, ZNF140, MYEOV, ZNF418, KLHL4, RASGRP2, DCTN3, IL26, TMED8, ZMAT1, ACTA2, NAP1L2, ZNF350, NFATC2IP, RMDN2, GPR20, SSR1, ANTXR2, JAKMIP2, LOXL4, EPM2A, PPP1R13L, COXFA4L3, SLAIN1, SACK1H, NME5, CLPB, EIF1, PCYOX1, HCFC1R1, STK33, FBXL14, ATXN1L, MPZ, SCN4B, NANOS1, PTBP2, ABCA8, TSHZ3, GINS2, NPR3, CDKL2, ZNF25, ARHGEF25, RGS7BP, NGFR, BRWD3, PCSK2, DCUN1D4, DYM, PKIG, GMPR, PCOLCE2, TSC22D2, IL17B, SLC10A4, ZCCHC18, PDE2A, PRDM6, CXCL16, KCNK2, TXNDC12, TXNDC16, AGTR2, S1PR3, PLEKHA4, POMC, ZNF462, P2RY2, EDRF1, AP1S1, DYNC1LI2, NAP1L5, RIPK1, RAP1A, LRRC3B, HPCAL1, ACSM5, UGGT1, TSPAN14, MAP9, CBR4, BOC, HSPB1, LNP1, DUSP26, GLRX2, GTF2H5, ZNF256, IDE, NEXN, USP43, SPG11, ZNF599, DPY19L2, WDR83OS, DUSP19, MFAP4, RBM4B, SIK3, RTTN, TGFB1I1, GALNS, CASP2, LYRM7, SPART, TMED5, ZNF568, ZDBF2, RGS4, PBX1, PPIF, FBXL22, PLEKHS1, R3HCC1, DOCK5, ZNF431, RNF149, NFASC, RNF150, NIBAN2, COG1, RALA, ATP5PF, SLC38A5, DEDD2, PLA2G4C, LRFN4, PCDHGB7, MED8, KCNE4, DCLK1, DCP1B, NRXN1, MEFV, TGFBR3, PDIA4, VAMP1, ITFG1, ZNF708, CBX6, GPRASP1, ZNF518B, C1QTNF3, ZRSR2, CSDE1, EML5, CSTB, TRIM15, RTL3, ZNF853, NKX3-2, KLHL15, RBM24, FAM204A, RND1, CNKSR2, ZNF605, FGF13, SP4, ZKSCAN7, RIMS2, UNC45B, MON2, NDN, ZNF439, ZNF502, SLC35F1, ADAMTSL3, ELOVL4, TSC1, SPAG9, S100A6, ARL2, S100A7A, ZNF165, ALAS1, PRMT2, PDE5A, C22orf39, TACR2, OSCP1, ABCA7, ATP8A2, MYOT, CLDND1, CISD2, MRGPRX1, C1orf21, FLVCR2, CYP46A1, PLSCR4, LASP1NB, PCP4, SIRT4, TMEM35A, MANF, CHODL, FHOD3, SCN7A, MFAP5, TMEM218, DDA1, PHLDA3, SPNS3, ZNF682, TBC1D17, TSHZ2, PCGF3, SV2C, SLC25A10, C14orf39, IGSF10, MARF1, GPBAR1, SPNS2, TNFAIP2, RPL15, SPOCK3, FGF9, NEXMIF, GTF2A1L, KANSL1L, ALDH1B1, LYRM9, ZC3H6, HSPB6, TAGLN3, RPS6KC1, TNFRSF10B, TAGLN2, HELB, NOP10, CCDC92, AKAP12, ENTPD7, KPNA5, PKNOX1, CKMT2, TRIM63, FBXO9, ST7L, CADM2, HTR2B, PRICKLE3, HMBOX1, MMP25, MMP3, HSPB3, EPC1, EXD1, SYDE2, CNGA3, THSD7B, SOX15, LONRF2, KDELR1, ZNF684, SGCE, CAB39L, GFRA1, JADE1, STXBP4, MAGEH1, RNASEH2C, SLC12A9, PEG3, MAP4, LTB4R, PIN4, GPM6B, OLFML3, TRIL, KCNS3, CRELD1, ATP13A1, SELENOI, NPAS3, PPP1R15A, STAM2, WHRN, PURA, DOK6, WTIP, AVL9, RGMB, WDR13, PI16, ZNF763, MBOAT7, RBM11, NPY, CNTN1, DPT, CAPZA1, TRAF5, APOD, TRNAU1AP, SMOC2, SEC14L2, VCF2, MYEF2, ZNF32, LLPH, CARF, CAMTA2, FAM13C, HOXA3, SMTN, PNP, KLHL42, GSDMD, TAFA4, RAB9B, DAND5, SEC23B, PFKM, SPRY4, NIBAN1, TLCD4, DOCK3, TMEM200B, CLPTM1L, ZNF793, MPZL1, COX7A1, CPXM2, PHF1, SNTA1, MCFD2, JAKMIP3, CREBRF, EPHA7, NPY5R, SEL1L, NKAPL, MYOZ3, CHRDL1, SLC3A2, CASP10, KCNN3, PGR, SLC30A7, GNAZ, PPP1CA, LTBP1, CCDC81, SUSD1, UPP1, PSG1, RCOR1, BHLHE22, CLDN5, NCOA3, MRNIP, NLGN1, ARL4D, TRAM1L1, RAB5C, FBXO31, NAP1L3, STT3A, PIK3C3, ZSCAN23, SVEP1, TMEM100, NDUFAF4, TMEM25, NPPC, IL10RB, TBCEL, PLCE1, NOVA1, TNS1, SESTD1, SLC25A3, FFAR4, HSPA12A, CALR, HCFC2, APLP1, ALG8, TAC1, DCAF12L2, PHOX2B, NADK, ZNF311, ATP8B3, WASF3, EIF3L
